Paper: PMC10001121
Gene lists read by software from the paper's tables and supplementary files (Rummagene). Names were converted to human gene symbols, whatever the organism studied; row order is not kept.

Column: foods-12-01092.nxml--Group
Caption: −0.54, p = 1.32 × 10−2 were negatively correlated with high Lactulose/Mannitol (L/M) ratio (**Table 3**)  Short-chain fatty acid (SCFA) concentration (µmol/g feces) in caecal samples and lactulose/mannitol ratio (L/M) obtained across the different groups after their respective intervention in phase 2 (treatment phase)G1G2G3G4G5G6G7G8G9
Genes (6): GPANK1 MSH5 BAG6 CLIC1 PRB3 C6orf47
